Source: Rummagene, which extracts columns of genes from supplementary tables. Genes are given as human symbols even where the study used another organism, and not in the table's order.

Genes (5): SLC6A3, SLC22A3, SLC29A4, SLC22A1, SLC22A2
Column: fncel-12-00309.nxml--Gene
Caption: Table **1**  Primers used in the real-time PCR assayHprtSLC6A3SLC29A4SLC22A1SLC22A2SLC22A3

Paper: PMC6141656
